Gene lists read by software from the paper's tables and supplementary files (Rummagene). Names were converted to human gene symbols, whatever the organism studied; row order is not kept.

Genes (68): SHISA8, ZNF565, DUSP14, WDR33, TMEM163, SLC5A8, HIP1R, HLA-DQB2, POLI, ROCK2, MYL7, LMO2, PTPN22, AMBN, PPP1R7, SLC24A1, NRIP1, UBR3, DNAJC5B, ZNF280C, LY75, PXK, ITPKB, SYNJ2BP, OAZ2, MAL, PCED1B, CPNE3, TIMP1, TIAL1, CYLD, CDH2, AHI1, ERP44, SNAP23, OFD1, GRM7, HS2ST1, CD58, CYB561A3, PTPRC, PUSL1, MOCOS, MAST3, FYTTD1, ZBTB38, SSPN, MAP4K4, WDR43, SLC5A12, ITK, TOX, KLHL6, NT5DC4, ABHD11, PRPSAP2, SLFN5, NET1, TMEM119, TRAF1, SLU7, TNF, PSORS1C2, PIGW, ASB13, NELL2, SULT1C2, FGFR1
Column: pone.0360937.s001.docx-9-Symbol

Paper: PMC13693928
